Paper: PMC9795738
Source: Rummagene, which extracts columns of genes from supplementary tables. Genes are given as human symbols even where the study used another organism, and not in the table's order.

Column: 12864_2022_9083_MOESM4_ESM.csv--Unnamed_1; 12864_2022_9083_MOESM3_ESM.csv--Unnamed_2
Caption: The heat map in Fig. **2**  Additional file 4: Supplementary Table 2. Pearson correlation coefficient (r) values of DElncRNA-DEmRNA pairs
Genes (97): ACTN2, APOL3, APOL6, ATF3, BATF2, BCL2A1, BIRC3, C1QTNF1, C3AR1, CCL2, CCL20, CCL4, CD274, CD34, CD83, CEBPD, CFH, CFLAR, CLDN1, CSF1, CSF2, CSF3, CTSS, CXCL1, CXCL10, CXCL11, CXCL2, CXCL3, CXCL5, CXCL6, CXCL8, EFNA1, ELOVL7, ETV7, GBP1, GBP2, GBP3, GBP4, GBP5, GCH1, GIMAP2, GRM2, HLA-F, IDO1, IFIH1, IFIT2, IFIT3, IFNAR2, IFNB1, IKBKE, IL18R1, IL1B, IL6, IRAK2, IRF1, ISG20, KIAA1217, LGMN, LMO2, LRRTM2, MAP3K8, MLKL, NCOA7, NEURL3, NFKBIA, NRP2, PCDH17, PPP4R4, PTX3, RASGRP3, RELB, RIGI, RIPK2, RSAD2, RTP4, SACK1B, SLC15A3, SLC2A12, SLC41A2, SOCS1, SOD2, SSTR2, SYNPO2, TENT5A, THEMIS2, TLR3, TMEM229B, TNF, TNFAIP2, TNFAIP3, TNFRSF9, TNFSF10, TRAF1, TRANK1, ZC3H12A, ZC3H12C, ZNF469
